Source: Rummagene, which extracts columns of genes from supplementary tables. Genes are given as human symbols even where the study used another organism, and not in the table's order.

Genes (653): ADA2 S100A12 SELE PDPN CRTC2 SH2D6 FN1 GZMA ITGAM MC5R FASLG DPYD KIR2DL2 TAGAP TSLP TOGARAM2 MS4A1 CDK5R1 SELP GATM CLEC5A PDE6C SIGLEC10 HDAC9 CD151 DAXX CHRM3 RNASE3 CAMTA1 KIR3DL2 IGF1 UPP1 PNPLA6 FUT5 FGF18 MPZL1 C1orf162 ENTPD5 PROK2 CLEC7A PIK3IP1 CAPZA1 C1orf54 BCL2L1 HLA-DOB HS3ST1 GEMIN6 PTRH2 CSF1 FCN1 PTGER2 NCR2 HLA-DQA1 CD200 ICAM2 ACTR3 EIF1 MS4A6A NRP1 AKT3 UPK3A EMP3 RRP12 CD37 TIGIT DAPK1 MICB CD40 HSD11B1 SLC25A37 ACADM TNFSF14 IL4R RAET1E SIRPA CHST12 FGF2 FCRL5 ABCB1 ABAT CCL21 KLRG1 HEY1 SPP1 NRP2 KRT80 KIR2DL1 FABP5 RBMS3 GZMK PNOC TCL1A ITGAL KLRC1 AKR7A3 COX7A2L CREB3L4 ESCO2 TXNIP CD2 ADRM1 TNFRSF17 HUNK AHCYL2 CD53 CSF2 SLC18A2 CDC25C KRT23 CD300LF ST3GAL6 CD209 SEC14L1 GNLY FST ZEB2 DDX17 LGALS1 FTL B3GAT1 KIR2DL3 CDA TNFRSF1A PDCD6 ADGRE1 CD1D THUMPD2 GPT2 MICA CTSG ITGA4 GABARAP CD52 CD6 GLS2 ITIH2 COL4A4 GIPR PTGES2 CLIC2 ST8SIA4 PSAT1 RPS24 CMA1 IL17RC IRF1 KIR2DS4 RCSD1 PLA2G4A GZMH CDH2 DNAJC12 FCGR2C C5orf15 CPA3 ADAMTS3 BCL11B STEAP4 CDC5L SYNM CSTB FPR1 AQP9 HELLS CXCR2 MMD BST1 MSRB1 DRC2 CNR1 MAN1B1 PRC1 WNT5B TNFRSF6B BCL6 IL21R CD22 TYRO3 PDCD1 CNR2 ADAMTS12 B3GALT2 CCL4 CD300LB CYRIA CTPS1 ADAM28 PORCN C1GALT1C1 B3GALNT1 HLA-DQA2 HAVCR1 CD79B PILRA CFL1 IGSF6 KLHL21 OGT CD302 EVI5 STAB1 GNG7 CSF1R BACH2 CREB1 IL2RB RTKN2 GASK1B TMPRSS3 RRAGD KIR2DS2 CCL5 CAPG CALD1 CENPF CD33 RUBCN TNIP2 ABCD1 GPR137B NCF1 FPR2 IVNS1ABP KLRF1 CPM CLEC1A IFT80 IGFBP5 IRAG2 VCAM1 LMNB1 ACTG1 AIM2 IL17RE FOXP3 OFD1 FRMD4A CTSD PDIA4 TREML4 MARCKSL1 NUF2 CRTC3 DAZAP2 SIGLEC8 DAB1 KIR3DL1 CD36 CD48 CD207 RPL37A CD70 PQBP1 VNN1 FCAR VNN2 KIF11 CCL20 MRC1 RGS1 CLEC10A HSPA6 DGKH CCNA1 DACH1 UBASH3A CCL26 CD180 GPR183 CD69 HIGD1A EMP1 RGS16 FCGR1A TREM1 TNFAIP2 DLEU7 PKD2L2 MS4A2 RNF125 CCT6B PLAU MYL6B FOSB FOSL1 ANXA5 RALB CD4 MMP12 SLA ABCA1 HDGFL2 YBX2 DCAF12 DHFR ILDR1 ADGRE3 TRAT1 RNASE2 EIF4A1 KLHL7 CCR2 SH3KBP1 HTR2B C2CD4A CYBB TMBIM6 SKAP1 LILRA5 CXCR6 THBD ADAM8 FCRLA HOXA1 IL26 CYP27B1 CDC7 MGAM AMT CDH3 HK3 CD86 CD101 MMP25 FURIN HLA-E RPS9 HNMT LST1 SLC35B3 CEACAM8 GFPT2 CD8A LAMP2 ALDH3A2 OSBPL1A ITGA9 CBX6 ALDH9A1 NME8 DDX55 CD59 FFAR2 CEBPA IL17A CD19 FADD DLC1 CSNK2A2 FCGR3A GPR27 CCL13 TREM2 GPR18 S100A8 CD72 CD14 RAB1A CLEC4C IL17C BBS12 TACSTD2 CFP SPIB ELMOD3 NCAM1 BTN3A2 KRT86 CD38 CLEC17A IL3RA SELL CETN3 GAB3 ITGB4 DUSP14 PRSS23 NPL CYP27A1 SIGLEC5 CD83 FCGR2A P2RY14 GBP3 SIGLEC7 IL5RA PSMC4 IKZF1 ALCAM CARD8 CDHR1 PTGS2 ATP5F1A KIR2DS1 BASP1 CD47 MINPP1 CA2 MMP15 CRTAM ATP6V1B2 P2RY10 ICAM3 FRAT2 CTBS TEX264 ENG ISM2 CCR9 AHSA1 GPX1 RETREG1 LRRC42 PLEK RAE1 KIR2DS5 C1QC BST2 CXCR1 EGR3 BRIP1 IDH3A TREML1 LONRF3 CCL3L1 EXO1 GREM2 DBNL CCL3L3 SAMSN1 DYNLL1 ATIC IGF2 NOS2 CCDC88A ANKRD22 L1CAM PARVG CNPY4 PHRF1 NR4A3 PELO KDM4C LIPA DUSP2 CXCR4 CSTA FCGR2B IARS1 NIBAN3 INPP5F BIRC3 LAMC1 LILRB5 SIGLEC9 GSTA4 SPCS3 CD68 CD84 MOCOS COL5A3 KIRREL3 CD3E CLEC4A RDX PRDX1 MAGED1 DUSP6 SLC7A7 CCL1 FZR1 C5AR2 CSF3R RAB27B IL23A ITK C1QB ASGR2 HAL CLEC9A CDK5 P2RX5 FUCA1 CD7 CHST15 ATP5MG CD27 AHCYL1 LCORL FUT4 CSRP2 BTN2A2 FABP1 STAC SAV1 PDE4B MARCO FCRL1 ACP5 TIMM13 CNPY3 DPP4 APOBEC3A MAK ITGA2B COL23A1 CTSZ MPL XPO6 CASP5 CCL23 BCL2 DAPK2 ALOX15 IL17RA CCL14 CLIC3 AIF1 IL18BP DLL4 PTGIR S100A9 IL17F CSF2RA METRNL FBXO30 NFATC2IP AMPD2 CTSS GPRC5C TRAF3IP2 CYTH1 LTC4S ZAP70 FCRL2 BTNL8 HDC LCK BLK MLST8 CD109 LGMN HIVEP2 ATP6V1A ARL1 BIRC5 HVCN1 ARHGAP25 CLTB CD3G SERTAD2 LRRC32 RPS7 IL10RB ERBB3 SNURF ETS1 MFAP3L GATA3 SMCO4 C2CD4B F11R PTGDR2 STAP1 TBX21 DOC2B FZD2 TRAF1 ATP5F1B DYRK2 LAMP3 ASB2 MBP LRP1 UBD ZCCHC2 HSPB6 NCR1 KANK2 CD3D RHOA ANK1 SP100 KNTC1 GPSM3 CD96 SDCBP GATA2 GPR25 F12 CFHR3 FERMT3 ALDH1A2 GMPR GRB2 PSAP PHLDA1 METTL21A FES GPR65 RYR1 MDH1 ENC1 CR2 SLC6A4 CEACAM3 DAB2 NKG7 CSE1L HSPA4 AKNA PDCD1LG2 AXL LAIR2 RETNLB SLC15A3 MAPK7 RNF141 ABTB1 ASGR1 GRIN1 IL12A TMED2 HS2ST1 INKA2 ARHGAP15 EIF3M SLAMF9 CCR7 NUCB2 IL32 TLR8 FCRL3 CRYBB1 LDB3 DEPDC5 S100A4 TNFRSF10C HRH1 NAA16 CCL18 CCNB1 CREB5 MICAL3 SRA1 EXOC6 FSTL1 SIT1 MNDA GNAI1 NOTCH3 CXCL1 RAB38
Column: Table1.XLSX-Table_S2-Gene
Caption: Click here for additional data file

Paper: PMC9702336
